Paper: PMC9886283 (part 81 of 238)
Gene lists read by software from the paper's tables and supplementary files (Rummagene). Names were converted to human gene symbols, whatever the organism studied; row order is not kept.

Column: Table1.XLSX-target_module_dn_symbol-Unnamed_25
Caption: Click here for additional data file
Genes (2166): AACS AAGAB AAR2 AARS1 ABCA7 ABCC6 ABCC8 ABCD1 ABCE1 ABCF3 ABCG4 ABR ACADM ACAN ACBD3 ACD ACE ACLY ACOT9 ACTL6B ACTN4 ACTR1B ACTR3 ACVRL1 ACYP1 ADAM10 ADAM15 ADAMTS1 ADAMTS9 ADCY3 ADGRE2 ADGRG1 ADH5 ADI1 ADM ADNP2 ADO ADRA2C ADSL AFDN AGAP1 AGFG2 AHDC1 AHR AHSA1 AIMP1 AIRIM AK1 AK2 AKAP1 AKAP3 AKAP5 AKIRIN1 AKR1A1 AKR1B10 AKR7A2 AKT1 ALDH18A1 ALDH5A1 ALDH9A1 ALDOA ALG13 ALG3 ALG6 ALOX15B ALOX5AP ALPK1 AMBRA1 AMD1 AMDHD2 AMIGO2 ANAPC1 ANAPC5 ANGEL1 ANGPT1 ANGPT2 ANKH ANKRD12 ANKRD2 ANKRD6 ANP32B ANTKMT ANXA2 ANXA5 ANXA7 ANXA9 AP3D1 APBB3 APEX1 APIP APLNR APLP2 APOBEC2 APOC1 APOL3 APPBP2 APRT AQP7 ARCN1 AREG ARF5 ARFGEF2 ARFIP2 ARHGAP1 ARHGAP15 ARHGAP24 ARHGAP25 ARHGAP26 ARHGEF2 ARHGEF28 ARHGEF4 ARID4B ARL1 ARL2 ARL2BP ARMC8 ARMC9 ARMCX1 ARNT2 ARPP19 ARRB2 ART4 ASAP1 ASCC3 ASF1B ASPH ATF1 ATF2 ATF4 ATF5 ATF7IP ATG12 ATG4B ATG9A ATIC ATMIN ATP13A3 ATP1A2 ATP1B1 ATP5F1D ATP5F1E ATP5IF1 ATP5MF ATP5PD ATP6V0B ATP6V0E2 ATP6V1B2 ATP6V1D ATP6V1E1 ATPAF2 ATR ATXN10 ATXN2L ATXN7L3B AURKA AZGP1 B3GALT2 B3GNT3 B4GALT1 B4GAT1 BAD BAG3 BAZ1A BBS10 BBS9 BCAR3 BCAS2 BCAS3 BCL7A BCL9 BCLAF1 BCOR BDH1 BECN1 BEGAIN BEND5 BEST1 BEX4 BICC1 BIN1 BIRC5 BLCAP BLMH BLTP2 BLVRA BMS1 BNC1 BNIP3L BOLA1 BOP1 BRAF BRD4 BRD8 BRF2 BRPF1 BRSK2 BTBD1 BTBD2 BTN2A1 BUB1 BUB1B BUB3 BUD31 BZW1 C1GALT1C1 C2CD5 C5orf15 C8orf33 CA2 CAB39 CACNA1C CACNB1 CACNB3 CACNG3 CAD CALCOCO2 CALM3 CALU CALY CAMK1D CAMK2N1 CAMKV CAMSAP2 CAMTA2 CANT1 CAP1 CAPN11 CAPN15 CAPN7 CARF CARM1 CASC3 CASP3 CASP9 CASQ2 CASS4 CASZ1 CBFA2T3 CBFB CBR4 CBS CBX3 CBX5 CBX7 CBY1 CCDC25 CCDC59 CCDC6 CCDC81 CCDC85B CCDC86 CCDC90B CCDC93 CCL11 CCNA2 CCNB1 CCNB2 CCND1 CCND3 CCNE2 CCNF CCNI CCR4 CCT2 CCT4 CCT5 CCT6A CCT7 CD151 CD164 CD2 CD247 CD33 CD40 CD59 CD74 CD79B CD9 CDC123 CDC20 CDC25A CDC25B CDC42 CDC42EP1 CDC42EP3 CDC42SE1 CDC45 CDC50A CDC6 CDCA3 CDCA4 CDCA8 CDH13 CDH9 CDIP1 CDK1 CDK11A CDK13 CDK18 CDK2AP1 CDK2AP2 CDK4 CDK5RAP1 CDKL2 CDKN1A CDKN1B CDKN3 CDR2 CDYL CEBPB CEBPG CELF3 CEMIP2 CENPF CENPT CEP104 CEP131 CEP162 CEP295 CEP350 CEP55 CEP63 CERS2 CERS4 CETN3 CFAP44 CFAP74 CFB CGGBP1 CHAC1 CHD5 CHEK1 CHERP CHL1 CHMP1A CHMP4A CHRNA10 CHST15 CHST3 CIAO3 CIRBP CIZ1 CKAP4 CKAP5 CKS1B CKS2 CLBA1 CLCA4 CLCF1 CLCN6 CLDN15 CLDN3 CLDND1 CLEC10A CLEC16A CLEC1A CLEC2D CLEC5A CLIC1 CLIC4 CLIC5 CLK3 CLN5 CLP1 CLSTN1 CLTA CLTC CMA1 CMC2 CMKLR1 CMPK1 CNDP2 CNIH1 CNIH4 CNKSR1 CNOT2 CNPPD1 CNR2 CNTN1 COA1 COA3 COASY COBLL1 COG2 COG4 COG5 COL17A1 COL1A1 COL4A5 COL4A6 COL5A3 COLEC11 COLQ COMMD10 COMMD4 COPA COPG1 COPS4 COQ10B COQ3 CORIN COTL1 COX16 COX5A COX8A COXFA4 COXFA4L2 CP CPE CPLX2 CPM CPNE3 CPNE6 CPQ CRABP2 CRAT CRB1 CRBN CREB3 CRELD1 CRK CRKL CRLF3 CRTAP CRY1 CRYZ CRYZL1 CSE1L CSF1R CSF2RA CSK CSNK1A1 CSNK1D CSNK1E CSNK1G1 CSNK2B CSRNP3 CSRP1 CTC1 CTCF CTDNEP1 CTIF CTNNA1 CTNND1 CTR9 CTSH CTSL CTSZ CUEDC2 CUL1 CUL2 CUL4A CUL4B CUL9 CWF19L1 CWH43 CX3CL1 CXCL2 CYB561 CYB5R4 CYCS CYLD CYP3A5 CYP46A1 CYREN CYTH1 CYTH4 DAG1 DALRD3 DAPP1 DAZAP1 DBF4 DCAF11 DCHS1 DCLK2 DCP2 DCPH1 DCTD DCTN1 DCTN2 DCXR DDAH1 DDIT4 DDO DDRGK1 DDX39A DDX46 DDX60 DECR1 DEFB1 DEGS1 DELE1 DENND1B DENND4A DENND6B DENR DEXI DFFA DGAT1 DGKG DGKI DGLUCY DGUOK DHCR24 DHX35 DIMT1 DIPK1A DIS3 DLD DLG3 DLGAP1 DLGAP5 DLST DMPK DNAAF2 DNAH17 DNAH7 DNAJA3 DNAJB1 DNAJC28 DNAJC4 DNASE1L1 DNM1 DNM1L DNMT3A DNPH1 DOK5 DONSON DPF3 DPYSL2 DPYSL3 DRAP1 DRC11 DSC3 DTL DTNA DUS1L DUSP1 DUSP11 DUSP14 DUSP22 DUSP3 DUSP4 DUSP6 DYM DYNC2H1 DYNC2I1 E2F5 E2F6 E4F1 EAF2 EBLN2 EBNA1BP2 EBP ECHDC1 ECI2 ECM2 EDEM2 EDN1 EDNRA EED EEF1AKMT3 EEF1D EFCAB14 EFEMP1 EFNB1 EGF EGLN3 EHD2 EHMT2 EIF3F EIF3H EIF3I EIF3J EIF4A1 EIF4EBP1 EIF4G2 EIF5 EIF5A2 ELAVL4 ELK1 ELK3 ELL2 ELOC ELOVL6 EMC1 EMC7 EML1 EMP3 ENDOU ENO1 ENO2 ENOPH1 ENPEP ENTREP2 EOGT EP300 EPB41L2 EPHA5 EPHB3 EPOR EPRS1 EPS15L1 EPS8 EPS8L1 ERBB2 ERBB3 ERCC8 ERN1 ERO1A ESPL1 ESRRA ETFB ETNK1 ETNK2 ETS1 ETV3 EVI5 EXOC7 EXOSC2 EXOSC4 EXOSC5 EXOSC8 EXOSC9 EXT1 EXTL3 EZH2 F2R FABP5 FADS2 FAM110B FAM110D FAM111A FAM120A FAM13B FAM174C FAM184A FAM20B FAM216A FAM3A FAM50A FARP1 FASTKD2 FAT1 FBL FBXL12 FBXO21 FBXO28 FBXO41 FBXO5 FBXO7 FBXW11 FBXW4 FCER1G FCGBP FCGR2B FDFT1 FDPS FES FFAR3 FGD6 FGF12 FHL1 FHL2 FHL5 FICD FIG4 FILIP1L FIS1 FKBP15 FKBP1A FKBP3 FKBP4 FKBP8 FLCN FLNA FLRT2 FLT1 FMO1 FN1 FNDC4 FOCAD FOLR1 FOLR3 FOXI1 FOXM1 FOXO3 FSTL1 FSTL3 FTSJ3 FUBP1 FXR1 FZD3 FZD4 G3BP1 G6PC3 GAA GAB1 GAB2 GABARAPL1 GABPA GABRG3 GAL3ST4 GALE GAPVD1 GATD3 GBE1 GBP2 GCAT GCLM GDF15 GDI2 GEMIN4 GEMIN6 GET1 GFER GFPT1 GFRA2 GFUS GGA3 GGCX GGH GGNBP2 GHITM GINS4 GJA1 GJC1 GK3 GLOD4 GLUL GMNN GMPR GNAI2 GNAS GNB2 GNB5 GNPDA1 GOLM1 GOLT1B GP5 GPATCH2L GPBP1L1 GPD1L GPNMB GPR22 GPR3 GPR39 GPR63 GPRIN2 GRAP GRAP2 GRB2 GRB7 GRIK4 GRN GRTP1 GSDMB GSE1 GSN GSTA1 GSTA4 GSTO1 GSTZ1 GTF2A2 GTF2B GTF2E2 GTF2H4 GTF3C5 GTPBP8 GTSE1 GYS2 H1-10 H2AC13 H2AJ H2AZ1 H2BC12 H6PD HAAO HADH HAS1 HAT1 HAUS3 HAUS4 HBP1 HDAC1 HDAC2 HDAC3 HDAC6 HDAC9 HDGF HDGFL3 HEATR1 HECTD3 HERC5 HGF HGS HHAT HIF1A HIGD2A HIRIP3 HK2 HLA-DMB HLA-DOA HLA-DQA1 HMG20B HMGA1 HMGB2 HMGCR HMGCS1 HMGN3 HMGXB3 HMOX1 HNMT HNRNPA2B1 HNRNPA3 HNRNPAB HNRNPC HNRNPDL HNRNPF HNRNPUL1 HOOK1 HOXA10 HOXA2 HOXC11 HOXD9 HPD HPGD HPS1 HPS6 HRAS HS3ST3A1 HSBP1 HSD17B10 HSDL2 HSF1 HSP90AA1 HSP90B1 HSPA2 HSPA4 HSPA4L HSPA8 HSPA9 HSPB1 HSPB3 HSPB8 HSPBP1 HSPD1 HSPE1 HTATSF1 HTR1E HUWE1 HYOU1 IARS1 IARS2 ICMT ID1 IDH3A IDUA IER3 IER5 IFI35 IFI44 IFIH1 IFITM2 IFNAR1 IFRD1 IFRD2 IFT140 IFT27 IFT57 IGF2R IGFBP2 IGFBP3 IGFBP4 IGFBP6 IGSF9B IL10RA IL10RB IL11RA IL17RA IL24 IL33 ILF2 ILRUN IMP3 IMPA2 IMPDH1 IMPDH2 INA INCENP ING4 INPP1 INSL3 INVS IPO13 IPO7 IPPK IRF6 IRF9 IRS1 ITFG1 ITGA5 ITGA8 ITGAL ITGAM ITGB1BP1 ITGB5 ITGB7 ITM2A ITPA ITPK1 ITPKC ITPR3 JADE1 JADE2 JAG1 JMJD6 JOSD1 JPT1 KANK1 KARS1 KAT6A KAT7 KAT8 KATNIP KAZALD1 KCNA5 KCNC4 KCNH6 KCNJ3 KCNJ9 KCNMA1 KCNN1 KCNQ2 KCTD2 KCTD5 KDM3A KDM7A KDR KEAP1 KHDRBS1 KIAA0930 KIF11 KIF14 KIF15 KIF17 KIF18B KIF20A KIF20B KIF2C KIF3A KIF3B KIF4A KLF12 KLF5 KLF8 KLHDC3 KLHL29 KLK1 KLK11 KLRF1 KPNA2 KPNA4 KPNB1 KRT1 KRT18 KRT23 KRT32 KRT8 KTN1 LAG3 LAGE3 LAIR1 LAMB1 LAMB4 LAMP2 LAMP3 LAMTOR2 LANCL1 LAPTM5 LARP4 LASP1 LATS1 LBP LBR LCK LDAF1 LDAH LDB3 LDHB LGALS9 LGI1 LGMN LIF LIG1 LILRB2 LIN7B LIN7C LIPA LMAN2 LMF1 LMNB2 LOXL2 LPAR3 LPAR6 LPGAT1 LPXN LRCH3 LRIF1 LRIG2 LRP10 LRP12 LRP5 LRRC14 LRRC36 LRRC47 LRRC49 LSAMP LSM14A LSM3 LSM4 LSM5 LSM6 LSM7 LSM8 LTBP3 LUM LY6G5C LYPLA1 LYPLA2 LYRM2 MACROD1 MACROH2A1 MAD2L1 MADD MAG MAGED1 MAGI2 MAN2B1 MAP1B MAP2K2 MAP2K7 MAP3K11 MAP3K3 MAP3K4 MAP3K9 MAP4 MAP4K2 MAPK1IP1L MAPK8IP2 MAPKAPK2 MARCKS MARCKSL1 MARK1 MAT2A MATR3 MAU2 MBNL1 MBTD1 MBTPS1 MBTPS2 MC4R MCCC2 MCFD2 MCL1 MCM2 MCM3 MCM5 MCM6 MCTP1 MDN1 MEAK7 MED1 MED12 MED14 MED24 MED4 MED8 MEF2A MEGF9 MEST METRN METTL1 METTL13 MFAP1 MFAP3 MGAT3 MICALL1 MIF MINDY1 MKNK1 MKRN2 MLEC MLH1 MLLT10 MLXIPL MMP14 MMP2 MMP9 MMRN1 MOCS1 MOCS3 MOG MPG MPHOSPH6 MPZL1 MPZL2 MRNIP MRPL12 MRPL15 MRPL16 MRPL19 MRPL20 MRPL24 MRPL28 MRPL3 MRPL34 MRPL39 MRPL40 MRPL42 MRPL44 MRPL49 MRPL57 MRPS12 MRPS16 MRPS2 MRPS27 MRPS28 MRPS30 MRPS34 MRPS7 MRTO4 MS4A2 MSH6 MSRA MT1X MTERF1 MTERF4 MTG1 MTHFD1 MTHFD2 MTM1 MTMR3 MTO1 MTSS2 MVD MXRA5 MYBL2 MYC MYCBP MYCL MYF5 MYL12B MYL6B MYO16 MYO1F MYO7A MYO9A MYOT MYOZ1 N4BP1 N4BP2L1 NAAA NACA NAGLU NAP1L1 NAP1L3 NARS1 NASP NCAPG NCAPG2 NCAPH NCBP1 NCF2 NCK2 NCOA2 NCOA3 NCR3 NDNF NDOR1 NDRG1 NDRG2 NDUFA1 NDUFA3 NDUFA9 NDUFAF3 NDUFB3 NDUFB7 NDUFS3 NDUFS7 NDUFS8 NECAP2 NENF NET1 NEU3 NF1 NF2 NFE2L3 NFKBIA NFKBIB NFYC NGF NHLH2 NHP2 NID1 NINJ2 NIPBL NIPSNAP1 NIT1 NIT2 NLE1 NLRP1 NME5 NMT2 NMU NOC3L NOLC1 NOP2 NOP56 NOSIP NOTCH3 NPC2 NPEPL1 NPEPPS NPLOC4 NPM1 NR1D2 NR2C2 NR2F6 NRIP1 NRIP2 NRL NRSN2 NRXN2 NSA2 NSD3 NSF NSG1 NT5DC2 NTRK2 NTSR2 NUCB2 NUCKS1 NUDCD3 NUDT2 NUDT6 NUP107 NUP37 NUP58 NUP62 NUP85 NUP88 NVL NXF3 NXPH3 NXPH4 OARD1 OAT OAZ2 OLFML2A OMG OR10H3 ORC1 ORC3 ORM1 ORMDL2 OSBPL10 OSGIN1 OSTM1 OTUB2 OVOL1 OXA1L OXLD1 OXSR1 P2RX1 P3H2 P3H4 PABPC1 PABPC4 PACS2 PACSIN2 PAFAH1B3 PAICS PAIP1 PAK2 PANX1 PAPSS2 PARG PARM1 PARP1 PARP11 PARP2 PARP3 PARP6 PATJ PAWR PAX5 PAXBP1 PAXIP1 PBRM1 PBX3 PCBD1 PCDHB3 PCDHB6 PCLAF PCLO PCM1 PCMT1 PCNA PCNT PCNX2 PCSK1 PCSK6 PCYT1A PCYT1B PDE4A PDE6B PDE6D PDE8A PDGFA PDGFB PDGFC PDHB PDHX PDIA3 PDSS1 PDYN PDZRN3 PEA15 PEBP1 PEG10 PEMT PEPD PER1 PEX10 PEX12 PEX19 PEX3 PFAS PFDN4 PFDN5 PFKFB1 PFKL PFN1 PGAM1 PGF PGGT1B PGM1 PGM5 PGPEP1 PGRMC1 PHACTR1 PHB1 PHF20 PHF7 PHGDH PHKA2 PI4KA PI4KB PIAS2 PIAS4 PICK1 PIGH PIGL PIK3C2B PIK3C3 PIK3R3 PIK3R4 PIP4K2B PITPNB PITRM1 PITX2 PKN1 PKP1 PKP2 PLA2G4A PLA2G6 PLAU PLAUR PLCB3 PLCG1 PLCH2 PLEC PLEK PLEKHA1 PLEKHG3 PLEKHG6 PLEKHH3 PLEKHM1 PLGRKT PLIN1 PLK1 PLLP PLP2 PLPBP PLS1 PLSCR3 PLXNA2 PMF1 PML PMM2 PNN PNO1 PNP POLDIP2 POLE2 POLQ POLR1E POLR2I POLR2L POMGNT1 PON3 POP4 POP5 POPDC2 PPA2 PPIA PPIB PPIC PPIE PPIH PPL PPM1G PPP1CA PPP1CC PPP1R12B PPP1R14B PPP1R16B PPP1R1A PPP1R2 PPP1R26 PPP1R37 PPP1R8 PPP2CB PPP2R2A PPP2R2B PPP2R3A PPP2R3C PPP2R5A PPP2R5E PPP4C PPRC1 PPT2 PPWD1 PRDM2 PRDX1 PRELP PRIM2 PRKACA PRKAG1 PRKAR1A PRKCA PRKCZ PRKD2 PRKG1 PRKX PRLR PRMT1 PRMT2 PRMT5 PRMT7 PRNP PRP4K PRPF4 PRR13 PRR14 PRR3 PRSS16 PRSS23 PRUNE1 PRUNE2 PRX PSIP1 PSMB6 PSMB8 PSMC5 PSMD11 PSMD9 PSME2 PSMG1 PSMG2 PTCD2 PTGDS PTMA PTN PTOV1 PTPN12 PTPN2 PTPRC PTPRF PTPRK PTPRN PTPRZ1 PTS PUF60 PVR PXDN PXMP2 PXN PYCARD PYCR1 PYGB PYGL PYGO1 RAB17 RAB1B RAB21 RAB29 RAB33A RAB33B RAB6B RABEP1 RABGGTA RABGGTB RABL3 RAD17 RAD21 RAD51 RAD51B RAD51D RAD54B RAE1 RAI14 RALA RALGPS2 RAMP2 RANBP1 RARRES2 RASA2 RASGRP2 RASL12 RASSF4 RB1 RB1CC1 RBBP4 RBBP5 RBFOX2 RBM15B RBM34 RBM5 RBM8A RCAN3 RCN1 RCN2 RDH11 RECQL4 REEP5 RETREG3 REV3L REX1BD RFC2 RFK RFNG RFTN1 RGCC RGS20 RHBDL1 RHCE RHEB RHOA RHOC RIF1 RIGI RIMBP2 RIN3 RIPK1 RITA1 RMC1 RMI1 RNASE6 RNASEH2A RND3 RNF114 RNF122 RNF220 RNF24 RNF40 RNF43 RNH1 RNMT RNPS1 RORC RPA1 RPA3 RPA4 RPAP2 RPAP3 RPGRIP1L RPH3AL RPIA RPL11 RPL13A RPL15 RPL24 RPL31 RPL32 RPL36 RPL4 RPL6 RPLP0 RPLP1 RPLP2 RPN1 RPP30 RPS2 RPS24 RPS25 RPS27 RPS3A RPS4X RPS4Y1 RPS6 RPS6KA1 RPS6KA2 RPS6KA6 RPS9 RRAGB RRAS RRP1B RSL24D1 RSRC1 RTF1 RTN2 RTRAF RUVBL1 RUVBL2 RXRA RXYLT1 S100A10 S100A11 S100A13 S100A14 S100A6 S100A8 S100P S1PR5 SAC3D1 SACM1L SAMD14 SAMD9 SAMM50 SAMSN1 SAR1A SARDH SAV1 SCAMP2 SCARA3 SCCPDH SCFD1 SCGB1D2 SCML1 SCN4A SCP2 SCRIB SCRN1 SCRN3 SDHB SEC11A SEC13 SEC16A SEC22A SEC24D SEC31B SEC61A1 SEL1L SEMA3B SEMA3F SEMA4A SEMA4C SEMA4D SEMA6D SENP7 SEPHS1 SERPINB1 SERPING1 SETD5 SETDB1 SEZ6L SF3A3 SF3B3 SF3B4 SFI1 SGF29 SH2B3 SH2D3A SH3BGR SH3BGRL SH3BP2 SH3TC2 SHB SHLD2 SHMT1 SHOC2 SHQ1 SIAH1 SIGLEC7 SIGLEC8 SIL1 SIN3B SIVA1 SKIC2 SKIC8 SKP1 SKP2 SLAMF8 SLC11A2 SLC12A6 SLC15A3 SLC16A5 SLC17A5 SLC17A6 SLC17A9 SLC22A5 SLC24A2 SLC24A3 SLC25A1 SLC25A11 SLC25A4 SLC25A46 SLC25A5 SLC25A6 SLC28A3 SLC29A3 SLC2A11 SLC2A4RG SLC2A5 SLC35A5 SLC35B1 SLC35E2B SLC36A1 SLC38A1 SLC38A12 SLC61A1 SLC6A13 SLC7A1 SLC7A10 SLC7A4 SLC8A1 SLC8A2 SLFN12 SLIRP SMAD1 SMAD2 SMAD4 SMAGP SMARCA5 SMARCC1 SMARCD2 SMC1A SMC4 SMC6 SMIM7 SMS SMYD5 SNAI2 SNAP23 SNAP91 SNF8 SNIP1 SNPH SNRNP200 SNRNP25 SNRPB SNRPD1 SNRPD3 SNRPE SNRPF SNW1 SNX1 SNX17 SNX24 SNX5 SNX6 SNX7 SOCS1 SOD3 SOS1 SOWAHC SOX10 SOX21 SPARCL1 SPATA20 SPATA7 SPCS1 SPDEF SPIN1 SPON2 SPRED2 SPRING1 SPTAN1 SPTBN4 SQSTM1 SRCAP SRM SRP14 SRPRB SRR SRSF3 SSBP3 SSNA1 SSPN SSRP1 SST ST6GAL1 ST7 ST8SIA4 STAB1 STAG1 STAMBP STARD5 STAT5B STEAP1B STIL STK25 STK4 STOML2 STUB1 STX12 STX4 STXBP1 STXBP5L SUB1 SUCLG1 SUCLG2 SUGCT SUGP1 SULF1 SUPT16H SUPV3L1 SUV39H1 SUZ12 SYN1 SYNC SYNGR1 SYNGR2 SYPL1 TAB2 TACC3 TADA3 TAF10 TAF9B TAGLN3 TANK TARBP2 TASP1 TATDN2 TBC1D15 TBC1D22A TBCA TBCB TBCD TBL1XR1 TBL2 TBP TBPL1 TCEA2 TCERG1 TCF12 TCF21 TCF3 TCIRG1 TCOF1 TDG TEAD3 TECR TENT4A TERF1 TERT TES TESK1 TEX10 TEX261 TFAP2A TFDP1 TFPI2 TGFB1I1 TGFBI TGS1 THAP10 THAP11 THAP3 THBS4 THNSL2 THOC1 THY1 THYN1 TIA1 TIMELESS TIMM17A TIMM44 TIMM9 TINAGL1 TIPIN TIPRL TJP1 TJP2 TLCD3A TLE1 TLK1 TLR3 TM4SF5 TM9SF4 TMCO1 TMED10 TMED3 TMEM11 TMEM123 TMEM147 TMEM158 TMEM168 TMEM184C TMEM185B TMEM248 TMEM258 TMEM35A TMEM40 TMEM50A TMEM8B TMEM97 TMLHE TMPO TMUB2 TMX1 TNFAIP2 TNFAIP6 TNFRSF10B TNFRSF11A TNFRSF21 TNFSF13 TNIP1 TNS4 TOMM34 TOMM70 TOP2A TOP2B TOP3B TOP6BL TOPBP1 TOX4 TP53 TP53BP1 TP63 TP73 TPI1 TPM1 TPO TPRKB TPT1 TPX2 TRABD TRAF3IP3 TRAK2 TRAM2 TRAP1 TRAPPC10 TRAPPC11 TRAPPC3 TRAPPC6A TRAPPC8 TREM2 TRIAP1 TRIM15 TRIM23 TRIM28 TRIM29 TRIM31 TRIM32 TRIM46 TRIP13 TRIP6 TRMT1L TRPC1 TRPV4 TSEN2 TSHZ2 TSKU TSNAXIP1 TSPAN12 TSPAN3 TSPAN4 TSPAN5 TSPAN8 TSPOAP1 TSSC4 TTBK2 TTC27 TTC3 TTC31 TTK TTLL12 TTN TUBA1A TUBB TUBB2B TUBB4A TUBB4B TUBB6 TUBG1 TUBG2 TUBGCP4 TUFM TWF2 TWIST1 TXLNA TXNDC9 TXNRD1 TYK2 TYMS U2SURP UAP1 UBAP2L UBB UBE2A UBE2C UBE2D2 UBE2G1 UBE2H UBE2J1 UBE2N UBE2O UBE2S UBE2Z UBE3C UBL4A UBN1 UBOX5 UBR5 UCHL3 UCK2 UEVLD UFM1 UFSP2 UGP2 UMPS UNC13A UNC93A UQCR10 UQCRC2 URB2 URM1 UROS USP1 USP10 USP12 USP22 USP24 USP27X USP33 USP7 UTP20 UTP25 UTP3 UXS1 VASH1 VAT1 VCL VCP VDAC1 VEGFA VEZF1 VGLL4 VIM VNN2 VPS11 VPS13B VPS13D VPS28 VPS35 VRK1 VTI1B VTN VWA1 VWF WAPL WASHC3 WASHC4 WASHC5 WBP1L WBP4 WDR1 WDR12 WDR18 WDR37 WDR43 WDR45 WDR46 WDR48 WDR6 WDR82 WHR1 WNT4 WSCD1 WTAP WWC3 WWP2 XBP1 XPO1 XPO7 XYLT1 YBX3 YKT6 YLPM1 YME1L1 YRDC YWHAB YWHAH ZBTB14 ZBTB33 ZBTB38 ZC3H11A ZC3H15 ZCCHC14 ZCCHC24 ZDHHC24 ZDHHC6 ZDHHC7 ZEB1 ZFP36 ZFP36L1 ZFP69B ZFR ZKSCAN4 ZKSCAN7 ZKSCAN8 ZMAT4 ZMAT5 ZMYM3 ZNF135 ZNF146 ZNF154 ZNF165 ZNF185 ZNF202 ZNF207 ZNF219 ZNF224 ZNF225 ZNF226 ZNF273 ZNF282 ZNF292 ZNF304 ZNF331 ZNF343 ZNF391 ZNF395 ZNF428 ZNF444 ZNF500 ZNF532 ZNF550 ZNF576 ZNF580 ZNF654 ZNF711 ZNF74 ZNF768 ZNF783 ZNF821 ZNF93 ZNHIT1 ZPR1 ZSCAN12 ZSCAN9 ZWILCH ZZEF1

Column: Table1.XLSX-target_module_dn_symbol-Unnamed_26
Caption: Click here for additional data file
Genes (2171): AAGAB AAK1 AAR2 AARS1 AATF ABCC6 ABCD2 ABCE1 ABCF1 ABCF2 ABCF3 ABCG4 ACAA1 ACAA2 ACAD10 ACADVL ACAT2 ACBD3 ACD ACKR4 ACLY ACOT9 ACOX2 ACP1 ACP6 ACSF2 ACSL3 ACTB ACTG2 ACTMAP ACTN1 ACTN3 ACTN4 ACTR5 ACVRL1 ACYP1 ADA2 ADAM23 ADAMTS6 ADAMTS9 ADAMTSL2 ADAP1 ADAP2 ADCY3 ADD1 ADD2 ADGRA2 ADGRG1 ADH5 ADI1 ADM ADNP ADORA1 ADRB1 ADSL ADTRP AFF4 AFG3L2 AFTPH AGGF1 AGK AGO4 AGPAT4 AGT AHCTF1 AIM2 AIMP2 AK1 AK4 AKAP10 AKAP3 AKAP6 AKR1B1 AKR7A2 AKT1 ALAS1 ALDH4A1 ALDH7A1 ALDH9A1 ALS2CL AMD1 AMPD1 ANAPC1 ANAPC13 ANAPC15 ANAPC5 ANGPTL4 ANKLE2 ANKMY1 ANKRD46 ANO10 ANO2 ANP32A ANTKMT ANXA2 ANXA5 ANXA7 AP2B1 AP2S1 AP3B2 AP3D1 AP3S1 AP4S1 AP5Z1 APBA2 APEH APEX1 APEX2 APH1B APOBEC2 APOC1 APOL1 APOL6 APPBP2 ARF4 ARFIP2 ARG2 ARHGAP1 ARHGAP19 ARHGAP33 ARHGEF11 ARHGEF15 ARHGEF16 ARHGEF2 ARHGEF7 ARID4B ARIH2 ARK2N ARL3 ARL6IP1 ARMCX6 ARNT2 ARPC1A ARPC4 ARPC5L ARPP19 ASB8 ASCC3 ASF1B ASS1 ASTE1 ATF1 ATF3 ATF4 ATF5 ATG12 ATG4A ATM ATP11A ATP11B ATP13A2 ATP1B1 ATP1B3 ATP2C1 ATP5F1A ATP5F1D ATP5IF1 ATP5MC1 ATP5MC2 ATP5MF ATP5PB ATP5PD ATP5PF ATP6V0B ATP6V0E2 ATP6V1C1 ATP6V1D ATP8A1 ATRAID AUNIP AUP1 AURKA AURKB AVL9 AZGP1 AZI2 B3GALNT1 B3GALT4 B4GALT7 B9D1 BACE2 BAD BAG3 BANF1 BANP BASP1 BAZ1A BAZ1B BAZ2B BBS9 BCCIP BCL10 BCL2L11 BCL7B BCL7C BCL9 BCLAF1 BCS1L BEND5 BID BIN1 BIRC5 BLMH BLTP2 BLVRA BLVRB BMP1 BMP5 BMX BOLA1 BOP1 BPHL BRAF BRCA1 BRD2 BRD7 BRF2 BRINP2 BRSK2 BTAF1 BTF3 BTG1 BTG3 BTN3A1 BUB1 BUD23 BUD31 C10orf95 C1QTNF1 C2CD5 C5AR1 CA5B CA6 CACNA1A CACNA1C CACNB3 CACNG4 CALB2 CALCOCO1 CALHM2 CALU CAMK2A CAMK2G CAMK2N1 CAMSAP2 CANX CAP1 CAPNS1 CARD14 CARF CASC3 CASD1 CASK CASP1 CASP7 CASS4 CAST CAT CAV1 CBLC CBR1 CBR4 CCDC121 CCDC28B CCDC6 CCDC86 CCDC92 CCL11 CCL19 CCL21 CCL23 CCN2 CCNB1 CCNB2 CCNC CCND1 CCND3 CCNI CCNL2 CCR2 CCRL2 CCT2 CCT3 CCT4 CCT5 CCT6A CCT7 CD151 CD320 CD34 CD74 CD81 CDC123 CDC16 CDC20 CDC25A CDC25B CDC42 CDC42EP1 CDC45 CDC6 CDCA3 CDCA4 CDCA8 CDCP1 CDH22 CDH4 CDH5 CDK1 CDK13 CDK2 CDK7 CDKN3 CDT1 CEBPA CEBPB CEMIP2 CENPA CENPF CEP192 CEP290 CEP43 CEP55 CEP97 CERK CERS2 CETN3 CFAP44 CFAP45 CFAP46 CHAC1 CHD1 CHD8 CHEK2 CHERP CHIC2 CHKB CHM CHMP1B CHMP2A CHMP4A CHMP7 CHRNA10 CHST2 CHST8 CHSY1 CIAPIN1 CIRBP CITED1 CKAP2 CKS2 CLCN7 CLEC10A CLEC2B CLEC4A CLIC4 CLK2 CLN3 CLSTN1 CLSTN3 CLTB CLTC CLTCL1 CLUH CMA1 CMC2 CNDP2 CNGA1 CNIH1 CNN2 CNNM4 CNOT7 CNR1 CNTN1 COA1 COA3 COASY COG2 COIL COL5A1 COL8A2 COL9A3 COLGALT1 COLQ COPB2 COPS5 COPS7A COPS7B COPZ1 CORO1A COTL1 COX15 COX6A1 COX8A CPE CPLANE1 CPLX2 CPSF1 CPSF4 CPSF6 CRABP2 CRCT1 CRELD1 CRK CRTAP CRTC3 CRY2 CRYZ CSF1R CSK CSNK1A1 CSNK1E CSNK2A2 CSNK2B CSRP1 CST3 CTDSPL CTNNBIP1 CTNND1 CTNS CTPS1 CTRL CTSD CTSL CTSS CUBN CUTA CXCL10 CXCL12 CXCR6 CYB561 CYB5R1 CYCS CYP3A5 CYP4F11 CYP7A1 CYTH1 CYTH2 CYTH4 CZIB DAG1 DAGLA DAPP1 DBF4B DCBLD2 DCK DCPH1 DCTD DCTN5 DCUN1D2 DCUN1D4 DCXR DDAH1 DDB1 DDB2 DDO DDX10 DDX18 DDX19A DDX23 DDX39A DDX50 DECR1 DENND4A DENND5B DENR DEPDC5 DESI2 DFFA DGKI DGUOK DHFR DHRS7 DHX16 DHX32 DICER1 DIO2 DIO3 DIP2C DIPK1A DIPK2B DKC1 DLAT DLD DLG2 DLG3 DLGAP5 DLX5 DMPK DNA2 DNAH17 DNAI4 DNAJB1 DNAJB5 DNAJB9 DNAJC16 DNAJC7 DNAJC9 DNASE1L1 DNASE2 DNM1 DNM1L DNM3 DNMT3A DNTTIP2 DOC2A DOCK3 DOK2 DOK5 DONSON DPP6 DRAP1 DRG1 DSP DSTYK DUS1L DUSP14 DUSP3 DUSP6 DUT DVL2 DYNC1I1 DYNLRB1 DYNLT3 DYRK1A DYRK1B DZANK1 E2F4 E2F6 EBI3 EBNA1BP2 ECD ECH1 ECHDC3 ECI2 ECT2 EDEM1 EDN1 EDNRA EFCC1 EFNA4 EFNB1 EGR2 EGR3 EHBP1 EHD2 EIF1B EIF3E EIF3I EIF4A1 EIF4EBP1 EIF4G1 EIF5 EIPR1 ELAVL1 ELF2 ELMO1 ELN ELOA ELOB ELOC ELOVL4 ELOVL6 ELP5 EMC7 EMC9 EMP3 ENAH ENO1 ENO3 ENTPD1 ENY2 EPB41L2 EPHB1 EPRS1 ERBB2 ERBB4 ERGIC3 ERH ERI2 ERO1A ERO1B ERP29 ESPL1 ETF1 ETFB ETNK1 ETS1 ETV6 EXOSC10 EXOSC4 EXOSC7 EXOSC9 EXT1 EZH1 EZH2 EZR F10 FAAP100 FABP4 FABP5 FADD FADS2 FAM114A1 FAM117A FAM149B1 FAM162A FAM169A FAM216A FAM234B FAM3C FAM8A1 FANCL FARP1 FASTKD1 FAT2 FAU FBLN2 FBN1 FBXL6 FBXO2 FBXW7 FCRL2 FDFT1 FECH FERMT1 FEZF2 FFAR3 FGD6 FGF5 FIS1 FJX1 FKBP1A FKBP3 FKBP4 FKTN FLAD1 FLII FLNA FLNB FLT4 FMNL1 FN3KRP FNBP1L FOLR3 FOSB FOSL1 FOXC2 FOXD2 FOXI1 FOXM1 FOXN1 FOXO3 FRMD4B FRS3 FSCN1 FUT1 FUZ FXYD3 FZR1 G3BP1 G3BP2 G6PC3 GABARAPL1 GABPB1 GABRG3 GADD45A GAL3ST1 GAL3ST4 GALNT2 GAMT GAN GANAB GAS1 GAS2L1 GAS6 GCK GCLC GDAP1 GDAP2 GDF15 GDPD3 GEMIN4 GET1 GFOD2 GFPT1 GFUS GGCT GGPS1 GID4 GINS1 GIPC1 GIT2 GJA1 GJA4 GLB1 GLE1 GLOD4 GLRX GLT8D2 GLUD1 GM2A GMDS GMFB GMNN GMPR GNAI2 GNAQ GNAS GNB1 GNB5 GNE GNG10 GNG13 GNLY GNPAT GNPDA1 GNRH1 GNS GOLGA2 GOLGA3 GOLGA7 GOLGB1 GPATCH1 GPATCH8 GPNMB GPR137B GPR143 GPR37L1 GPR4 GPR85 GPR87 GPS1 GRAP GRB2 GRB7 GRIA4 GRK5 GRK6 GRP GRWD1 GSDMB GSDME GSK3B GSN GSPT1 GSS GSTA4 GSTK1 GSTM4 GSTO1 GTF3C5 GTPBP8 GTSE1 GYG1 H2AC18 H2AX H2AZ1 H2BC12 H2BC21 H2BC5 HAGH HAT1 HAUS4 HBP1 HBQ1 HCFC1 HDAC1 HDAC2 HDAC3 HDAC6 HDGF HDHD3 HEATR1 HEATR3 HECTD4 HERC3 HEXB HIF3A HIGD1A HILPDA HINFP HJURP HK1 HK2 HLA-F HLCS HLTF HMBS HMG20B HMGB2 HMGCR HMGCS1 HMGN3 HMMR HMOX1 HNRNPA2B1 HNRNPC HNRNPF HNRNPH3 HNRNPM HNRNPR HNRNPUL1 HOXA2 HOXA6 HOXB3 HPD HPS6 HPSE HRAS HRH1 HS3ST3A1 HSBP1 HSD17B10 HSD17B11 HSD17B4 HSD17B6 HSD17B8 HSF2 HSPA12A HSPA1A HSPA4 HSPA4L HSPA6 HSPA8 HSPB1 HSPB3 HSPB6 HSPB7 HSPB8 HSPD1 HSPH1 HTR2B HUS1 IARS1 IARS2 ICAM3 ICAM5 ICMT IDI1 IDO1 IER3 IFFO1 IFI35 IFRD2 IFT27 IFT38 IGBP1 IGF1R IGF2BP2 IGFBP2 IGFBP4 IGSF1 IKZF2 IL10 IL10RA IL17B IL17RC IL21R IL22RA1 IL33R IL36G IL36R IL4R IMP3 IMPA2 IMPDH2 ING4 INPP1 INPP5A INPP5K INSR INTS1 INTS15 INTS6 INTS7 INVS IPO13 IQGAP1 IRF4 IRF8 ISCA1 ISYNA1 ITFG1 ITGA1 ITGA2 ITGA4 ITGA9 ITGAE ITGAM ITGAX ITGB1 ITGB1BP1 ITGB2 ITGB3BP ITGB5 ITGB7 ITPR3 JADE1 JADE2 JAM2 JCAD JMJD4 JMJD6 JPH2 JPT1 KANK1 KARS1 KAT5 KAT8 KCMF1 KCNAB1 KCNB1 KCNH6 KCNJ3 KCNJ4 KCNK15 KCNK5 KCNMB2 KCNMB3 KCNMB4 KCNN3 KCNN4 KCNS3 KCTD7 KCTD9 KDELR1 KDELR2 KDM2A KDM3A KDM8 KDR KDSR KEAP1 KERA KIAA0319L KIDINS220 KIF15 KIF18B KIF20A KIF20B KIF2C KIF4A KIFAP3 KIFBP KIRREL1 KLF3 KLF8 KLHDC3 KLHL23 KLHL27 KLHL29 KLKB1 KLRB1 KLRG1 KNTC1 KPNA2 KPNA3 KRT10 KRT14 KRT23 KRT75 KRT8 KTN1 LAMA2 LAMA5 LAMTOR2 LAMTOR5 LANCL1 LANCL2 LAP3 LAPTM4B LAT2 LBH LBR LDAF1 LDHB LGALS3BP LHPP LIFR LILRA3 LIMK2 LIN7B LIPE LMBR1L LMNA LMNB2 LPAR1 LPAR6 LPCAT3 LPGAT1 LRFN3 LRIG2 LRP10 LRP2 LRP8 LRRK1 LRRN2 LSM14A LSM3 LSM4 LSM5 LSM8 LSP1 LTB LTN1 LUC7L3 LY6G6C LY96 LYPLA1 MACO1 MAD2L1 MAN2A1 MAN2B1 MAP1A MAP1LC3B MAP2K7 MAP3K4 MAP3K5 MAP3K6 MAP3K7 MAP3K7CL MAP3K9 MAPK1 MAPK13 MAPK6 MAPK7 MAPKAPK2 MAPKAPK3 MARCKSL1 MARK1 MARK4 MAST2 MAT2A MAU2 MAZ MBD4 MBNL1 MBNL3 MBP MBTD1 MC4R MCCC1 MCM2 MCM3 MCM4 MCM7 MCMBP MCPH1 MCUR1 MDFIC ME1 MECP2 MED13 MED23 MED24 MED6 MELK MEN1 METRN METTL13 METTL22 MEX3C MGAT3 MGST2 MIF MINDY1 MINDY2 MKLN1 MKNK2 MKRN1 MKRN2 MLEC MLLT11 MLST8 MMP17 MMP2 MMP27 MMP28 MOB3B MOG MORC3 MOSPD1 MPC1 MPC2 MPHOSPH10 MPHOSPH8 MPHOSPH9 MPRIP MPST MPV17 MPZL1 MPZL2 MRFAP1L1 MRM2 MRM3 MRPL11 MRPL12 MRPL13 MRPL15 MRPL19 MRPL20 MRPL23 MRPL3 MRPL33 MRPL4 MRPL40 MRPL42 MRPS12 MRPS16 MRPS2 MRPS30 MRPS31 MRPS33 MRPS34 MSANTD2 MSL2 MSMO1 MSRB1 MSRB2 MT1F MTERF3 MTFR1 MTG1 MTHFD1 MTHFD2 MTIF2 MTMR1 MTMR11 MTNAP1 MTR MTSS2 MUL1 MVD MXD1 MYBL2 MYC MYCBP MYF5 MYLK3 MYO9B N4BP1 N4BP3 NACAD NAGPA NAP1L1 NARF NASP NAT10 NBEA NBL1 NCAPG NCAPH NCF2 NCF4 NCK2 NCOA3 NCR3 NDC1 NDC80 NDUFA1 NDUFA5 NDUFA8 NDUFAB1 NDUFB1 NDUFB11 NDUFB6 NDUFB7 NDUFC1 NDUFS1 NDUFV1 NEDD4 NEIL3 NEK2 NELFE NELL2 NEMP1 NENF NET1 NEUROD2 NFIL3 NFKBIB NHP2 NIBAN1 NID1 NIPA2 NIPSNAP1 NIPSNAP2 NIT1 NIT2 NKIRAS2 NLGN4X NLGN4Y NLRP2 NME5 NMI NMNAT2 NNAT NOAZFP NOL11 NOL9 NOP10 NOP53 NOP56 NOVA2 NPC2 NPDC1 NPEPL1 NPLOC4 NPM1 NPM3 NPTX2 NR2F2 NR2F6 NR4A2 NR4A3 NRAS NRBF2 NRDC NRDE2 NRG2 NRIP1 NRL NSA2 NSD2 NSMF NT5DC2 NUCB2 NUCKS1 NUDCD3 NUDT11 NUDT9 NUP107 NUP133 NUP155 NUP188 NUP37 NUP85 NUP93 NUSAP1 NVL NXF3 NXPH4 OAT OFD1 OLAH OLFML1 OPRL1 OR12D3 ORAI3 ORMDL2 OS9 OSBP2 OSER1 OSGIN2 OVOL1 OVOL2 OXA1L OXLD1 OXSR1 P2RX5 P2RY2 P3H3 P4HA1 P4HA2 PAFAH1B3 PAICS PAK3 PAK4 PAK5 PAMR1 PAOX PAPSS2 PAQR3 PARP1 PARP2 PARP6 PAX3 PBK PBRM1 PBX2 PCBD1 PCCA PCCB PCDHA9 PCID2 PCK2 PCLAF PCLO PCMT1 PCNA PCYOX1 PCYOX1L PDCD4 PDE4A PDE4B PDE4D PDE5A PDE6B PDGFA PDGFC PDHX PDK3 PDS5A PDXK PDZRN3 PEA15 PEG10 PEPD PEX13 PFKFB2 PFKP PFN1 PGAM1 PGAP2 PGM1 PGM5 PGPEP1 PGRMC1 PHB1 PHF11 PHF20 PHF3 PHGDH PHKA1 PHKG1 PHYH PI4K2A PICALM PID1 PIGF PIK3C2B PIK3C3 PIK3CB PIK3R1 PIK3R4 PIN1 PINK1 PIP4K2A PIP4K2B PIP5K1B PKD1 PLA2G15 PLA2G3 PLA2G4A PLA2G7 PLAGL2 PLCG1 PLCH2 PLD3 PLEKHA6 PLEKHG6 PLEKHH3 PLEKHM1 PLEKHO1 PLEKHO2 PLK1 PLK2 PLSCR3 PMAIP1 PMEPA1 PMM2 PMPCB PMS1 PMVK PNKP PNMA2 PNMT PNO1 PNP PNPLA4 POF1B POGK POLA1 POLA2 POLD1 POLE2 POLG2 POLR2E POLR2G POLR2I POLR2K POLR2L POLR3C POLR3D POMP POU2AF1 PPA1 PPA2 PPARA PPARGC1A PPAT PPIA PPIE PPIH PPM1G PPP1CA PPP1CC PPP1R10 PPP1R37 PPP2CB PPP2R3C PPP2R5A PPP2R5E PPP4R2 PRAF2 PRC1 PRCC PRCP PRDM4 PRDX3 PRIM1 PRIM2 PRKAA2 PRKACA PRKAG1 PRKCG PRKCSH PRKCZ PRKN PRKX PRMT1 PRMT5 PRODH PRODH2 PROSER1 PROZ PRPF39 PRPF4 PRR14 PRR3 PRR36 PRRC1 PRSS16 PRUNE2 PSAP PSG2 PSMA3 PSMA4 PSMB5 PSMB8 PSMC2 PSMC3IP PSMD1 PSMD2 PSMD4 PSMD8 PSMD9 PSME1 PSME3 PSME3IP1 PSMF1 PSMG1 PSMG2 PSRC1 PTBP1 PTBP3 PTGDR PTGES2 PTGES3 PTGIR PTGIS PTK2 PTK2B PTMA PTOV1 PTP4A2 PTPN1 PTPN11 PTPN12 PTPN6 PTPN7 PTPN9 PTPRA PTPRF PTPRG PTPRH PTPRK PTPRO PTPRT PTTG1 PUF60 PUM3 PUS7 PVR PWP1 PXDC1 PXDN PYCR1 PYCR3 PYGL PYROXD1 QSER1 QSOX1 QTRT2 RAB11FIP1 RAB33A RAB3A RAB3GAP1 RAB40C RAB4A RAB5IF RAB6B RAC1 RACGAP1 RACK1 RAD23B RAD51B RAD52 RAD9A RAE1 RAF1 RALGPS1 RAN RANBP1 RAPGEF4 RAPSN RARB RASA1 RASA2 RASGRP3 RASL12 RB1 RBBP4 RBBP6 RBKS RBM14 RBM3 RBM34 RBM41 RBM42 RBM8A RBMX RCAN2 RDH11 RDH5 REC8 RECQL RECQL4 REEP5 RENBP RETREG3 RFC3 RFNG RFXAP RGCC RHBDL1 RHEB RHOA RHOB RIC3 RIMBP2 RIT1 RMDN3 RMI1 RNASEL RND3 RNF111 RNF13 RNF146 RNF167 RNF208 RNF220 RNF34 RNF40 RNH1 RNMT RNPS1 RO60 ROBO3 ROBO4 ROGDI RPA3 RPH3AL RPIA RPL11 RPL12 RPL13A RPL15 RPL17 RPL18 RPL22 RPL23A RPL26L1 RPL31 RPL35 RPL36 RPL36AL RPL7A RPLP0 RPLP1 RPLP2 RPN1 RPP14 RPS2 RPS27A RPS29 RPS3 RPS4X RPS4Y1 RPS6 RPS8 RPSA RRAD RRAGC RRM1 RRP1B RRP9 RTCB RTF1 RTN2 RTN4 RUBCNL RUNX1T1 RUNX2 RUSF1 RUVBL1 RUVBL2 RWDD1 RWDD2B RXYLT1 S100A11 S100A13 S100A6 S100P S100PBP SAC3D1 SACM1L SALL2 SAMD4B SAP30 SAP30BP SCAMP2 SCAND1 SCARB1 SCARB2 SCN4A SCP2 SCRN1 SDC1 SDHB SDS SEC11A SEC13 SEC14L5 SEC23A SEC23IP SEC61A1 SEC63 SEMA4D SEMA6C SEMA6D SENP6 SEPHS2 SERINC3 SERPINE2 SERTAD3 SESN1 SET SETBP1 SETD5 SETD6 SETDB1 SF3B4 SF3B5 SFI1 SFPQ SFT2D2 SFXN1 SGK1 SGPL1 SH2D3A SH3BGRL3 SH3PXD2A SHANK2 SHB SHISAL1 SHOC2 SIRT4 SIRT5 SKIC2 SKIC8 SLC11A2 SLC13A3 SLC16A4 SLC17A5 SLC1A6 SLC22A17 SLC22A5 SLC24A1 SLC25A10 SLC25A13 SLC25A23 SLC25A24 SLC25A28 SLC25A46 SLC25A6 SLC2A4RG SLC31A1 SLC35B1 SLC35H1 SLC37A4 SLC38A1 SLC38A7 SLC39A1 SLC39A6 SLC39A8 SLC3A2 SLC44A4 SLC47A1 SLC49A3 SLC4A7 SLC52A1 SLC5A1 SLC61A1 SLC6A11 SLC6A12 SLC6A8 SLC6A9 SLC7A5 SLC9A7 SLCO4A1 SLIRP SLTM SMAD7 SMARCA4 SMARCC1 SMARCD2 SMARCD3 SMARCE1 SMC2 SMC4 SMCO4 SMG1 SMO SMS SMUG1 SNPH SNRNP25 SNRNP27 SNRPA1 SNRPB SNRPB2 SNRPD3 SNRPE SNRPF SNRPG SNRPN SNU13 SNW1 SNX11 SNX13 SNX17 SNX27 SNX6 SNX7 SOD1 SORBS3 SORCS3 SOS1 SOS2 SOX15 SP3 SPAG7 SPARC SPDL1 SPEG SPHK2 SPI1 SPINK5 SPOP SPR SPRY1 SPSB3 SPTBN4 SPTLC1 SPTLC2 SQSTM1 SRI SRM SRP72 SRPRB SRPX2 SRR SRRM1 SRSF1 SRSF10 SRSF3 SRSF7 SSNA1 SSPN SSR1 SSR4 SSX7 ST7 STAB1 STAC STAG1 STAG3 STAM STAMBP STARD5 STAT3 STAT4 STEEP1 STIL STK10 STK24 STK25 STK3 STMN1 STMN4 STON1 STS STUB1 STX2 STX3 STX4 STXBP1 STXBP2 SUB1 SUCLG2 SULT1A2 SUPT16H SUPT7L SUPV3L1 SUSD4 SUV39H1 SUZ12 SYNCRIP SYNE1 SYNPO SYPL1 TACC3 TAF1 TAF1A TAF9B TAOK2 TARDBP TARS1 TASOR TATDN2 TBC1D10B TBC1D16 TBC1D2B TBCA TBCB TBP TBPL1 TBX21 TBX6 TCEA1 TCEA2 TCEAL4 TCERG1 TCF3 TCN1 TCP11L1 TCTN1 TCTN3 TECPR2 TECR TEFM TENM3 TENT4A TERF2IP TES TESC TESK1 TFAM TFAP2A TFCP2 TFDP1 TFDP2 TFEB TFG TFPI TFR2 TFRC TGFB1I1 TGM3 THAP11 THBS1 THBS3 THEMIS2 THUMPD2 TIAL1 TIE1 TIGAR TIMCC TIMELESS TIMM13 TIMM17B TIMM8A TIMM9 TIMP1 TIMP3 TIPIN TKFC TKT TLCD3A TLE1 TLE2 TLE5 TLK2 TLR3 TM6SF1 TM9SF2 TM9SF3 TMBIM6 TMCO1 TMCO6 TMED1 TMED10 TMEM106C TMEM109 TMEM11 TMEM120B TMEM127 TMEM144 TMEM14A TMEM161A TMEM165 TMEM168 TMEM222 TMEM35A TMEM43 TMEM50A TMEM97 TMLHE TMPRSS3 TNFAIP1 TNFAIP2 TNFAIP8 TNFRSF10B TNFRSF10D TNFRSF12A TNFRSF17 TNFRSF21 TNFSF9 TNIP1 TNNC1 TNNI2 TNNI3K TNPO1 TNS1 TOM1L2 TOMM20 TOMM22 TOMM34 TOMM70 TOP2A TOR1A TP53 TP53BP1 TP53BP2 TP73 TPD52L1 TPI1 TPM1 TPP2 TPPP TPPP3 TPSB2 TPX2 TRA2B TRAF3IP2 TRAF4 TRAF5 TRAK2 TRAM2 TRAP1 TRAPPC14 TRAPPC3 TRAPPC9 TRDMT1 TREM2 TREX2 TRIAP1 TRIB3 TRIM14 TRIM25 TRIM28 TRIM3 TRIM36 TRIM37 TRIM46 TRIP11 TRIP12 TRIP13 TRIP6 TRO TROAP TRPM1 TRPM2 TSC22D3 TSEN2 TSHZ2 TSKS TSKU TSNAX TSPAN3 TSPAN31 TSPAN4 TSPYL1 TSR1 TSR2 TTBK2 TTC17 TTI2 TTK TTLL1 TTYH1 TUBA4A TUBB TUBB2B TUBB3 TUBB4B TUBB6 TUBD1 TUBG1 TUT4 TWF1 TWF2 TXLNA TXNDC9 TXNL4A TXNRD1 TYK2 TYMP TYMS TYRO3 TYROBP U2AF2 UAP1 UBA5 UBA6 UBE2A UBE2B UBE2C UBE2D4 UBE2L3 UBE2M UBE2O UBE2S UBE3C UBE4B UBIAD1 UBR2 UCHL1 UCK2 UCP2 UFM1 ULK1 UNC50 UNG UQCR10 UQCRFS1 URM1 USE1 USP1 USP22 USP3 USP32 USP33 USP7 USPL1 UTP3 VAC14 VANGL1 VAPB VASH1 VAT1 VAV2 VCL VDAC1 VDAC3 VEGFA VGLL4 VIP VKORC1 VNN1 VPS26A VPS39 VPS51 VPS53 VPS72 VRK1 VTI1B WARS1 WASF1 WASHC4 WASHC5 WBP2 WDR12 WDR3 WDR45 WDR48 WDR74 WDR77 WEE1 WIPI1 WNT11 WNT6 WWOX XCL1 XPA XPO6 XRCC5 XRCC6 XYLT2 YBX1 YBX3 YIF1A YIPF3 YJU2B YME1L1 YPEL1 YPEL5 YTHDC1 YTHDF1 ZBP1 ZBTB22 ZBTB48 ZC3H3 ZDHHC13 ZDHHC6 ZEB2 ZER1 ZFAND1 ZFAND3 ZFP36 ZFP64 ZFYVE26 ZKSCAN4 ZMIZ1 ZMIZ2 ZMPSTE24 ZMYM1 ZMYND8 ZNF112 ZNF132 ZNF165 ZNF174 ZNF175 ZNF195 ZNF225 ZNF232 ZNF235 ZNF248 ZNF282 ZNF324 ZNF35 ZNF350 ZNF391 ZNF423 ZNF428 ZNF451 ZNF467 ZNF468 ZNF506 ZNF536 ZNF557 ZNF668 ZNF706 ZNF710 ZNF750 ZNF768 ZNHIT1 ZNHIT6 ZWINT
